Paper: PMC10121659
Gene lists read by software from the paper's tables and supplementary files (Rummagene). Names were converted to human gene symbols, whatever the organism studied; row order is not kept.

Column: 41419_2023_5780_MOESM7_ESM.xlsx-Sheet_1_-_cysdb_proxy_SASA_HUMA-Unnamed_4; 41419_2023_5780_MOESM8_ESM.xlsx-Sheet_1_-_cysdb_proxy_SASA_HUMA-Unnamed_4
Caption: and reconstructed the full-atom models for the 44 proteins selected for simulations (Fig. 6/Table **S3**)  Supplementary Table S3
Genes (44): ADK AGRN AK2 ALB ALDH18A1 CALR CAND1 CBFB CLTC CSRP1 DSTN DYRK2 EGFR FGB FGG FTO GNB2 GRIN1 GRIN2A HP HPX LSM4 METAP2 MIF MTNR1A NUMA1 NUP155 PHGDH QPRT RAB14 RNF41 RNH1 RPL30 RRP12 SNU13 TGM2 TP53 TRAP1 TUBA4A TUBB TXN XIAP XRCC5 YARS1
